Source: Rummagene, which extracts columns of genes from supplementary tables. Genes are given as human symbols even where the study used another organism, and not in the table's order.

Genes (10): BCL11B, ENTREP2, GATA6, HMGA1, OAS2, PAX5, SHISA6, STRIP2, TSPAN13, ZNF853
Column: ijmsv22p2919.nxml-Table_4-mRNA

Paper: PMC12243860
